Paper: PMC6196257
Gene lists read by software from the paper's tables and supplementary files (Rummagene). Names were converted to human gene symbols, whatever the organism studied; row order is not kept.

Column: fimmu-09-02271.nxml--Genes
Caption: (B) CHARACTERISTICS OF SELECTED GENES ACCORDING TO THEIR FAMILY AND FUNCTIONSHLA-DRAHLA-DRB1IFN AND ISGsIRF1IFI44HSH2DMX1OAS2Toll-like Receptor and RelatedTLR2TLR3MYD88TNF SuperfamilyCD40TRAF2TRADDEnzymesRIPK2MAPKMAPKAPK2MAPK8STATSTAT1STAT2STAT3Chemokines/CytokinesCCL22IL15Complement AND CRPC2CFB
Genes (24): IL15, C2, TLR2, HSH2D, IRF1, TRADD, SOAT1, MX1, CCL22, STAT2, MAPK8, MAPKAPK2, RIPK2, HLA-DRA, STAT3, STAT1, HLA-DRB1, OAS2, CD40, CFB, TRAF2, MYD88, IFI44, TLR3
